Paper: PMC12378371
Source: Rummagene, which extracts columns of genes from supplementary tables. Genes are given as human symbols even where the study used another organism, and not in the table's order.

Column: 41598_2025_15310_MOESM1_ESM.docx-2-Gene
Genes (10): TWIST1, SNAI1, GAPDH, SLC2A1, LGALS9, VIM, HIF1A, TGFB1, ZEB1, CDH1
